Paper: PMC8586455
Gene lists read by software from the paper's tables and supplementary files (Rummagene). Names were converted to human gene symbols, whatever the organism studied; row order is not kept.

Column: fimmu-12-761890.nxml--Gene
Caption: common and bias induced in transcriptional and post-transcriptional levels in psoriasis and AD ( **Table 1**)  Deregulated genes in AD and PsoriasisIL-17IL-17RAIL-17FIL-12IL-12BIL-22IL-23IL-6IL-1αCXCL1CCL20IL-36TNF-αIL-8IL-9IL-20IL-24IL-13TGF-αIFN-γIL-31TRPV1TRPVM8TRPV3TRPC4IL-4IL-5RAD50IgETSLPIL-33IL-25TREM-1IL-10KRT16S100A8S100A9CXCL6FOXK1FLGLORKRT10KLK5KLK14KLK7SPINK5AQP3TRPV2TRPA1
Genes (34): AQP3, SPINK5, IL10, TSLP, IL4, TRPC4, IL17A, KRT10, TREM1, FLG, S100A8, KLK14, TRPV3, IL17RA, KRT16, KLK7, IL6, IL31, TRPV1, FOXK1, IL22, IL12B, CXCL6, IL5, TRPV2, IL13, IL9, KLK5, IL17F, RAD50, TRPA1, CCL20, S100A9, CXCL1
